Paper: PMC12789643
Source: Rummagene, which extracts columns of genes from supplementary tables. Genes are given as human symbols even where the study used another organism, and not in the table's order.

Column: 41419_2025_8197_MOESM2_ESM.docx-3-Antigens
Genes (7): ANLN GAPDH IGF2BP3 LATS1 TEAD1 VIRMA YAP1
